Source: Rummagene, which extracts columns of genes from supplementary tables. Genes are given as human symbols even where the study used another organism, and not in the table's order.

Genes (6): CD244, CTLA4, PADI4, PTPN22, SLC22A2, STAT4
Column: ar3023.nxml--Gene
Caption: After publication of our recent article [**1**]  Candidate genes identified from rheumatoid arthritis genome-wide association studiesCD244PADI4SLC22A2PTPN22CTLA4STAT4

Paper: PMC2911880
